Paper: PMC12661628
Gene lists read by software from the paper's tables and supplementary files (Rummagene). Names were converted to human gene symbols, whatever the organism studied; row order is not kept.

Column: MDS-40-2531-s001.xlsx-NDD_with_ataxia-Gene
Genes (16): ANK3, ATG7, ATP8A2, CA8, CWF19L1, DOCK3, GEMIN5, GPAA1, GRM1, MINPP1, PMPCA, PRDM13, TBC1D23, VLDLR, WDR81, WWOX
